Paper: PMC9306699
Source: Rummagene, which extracts columns of genes from supplementary tables. Genes are given as human symbols even where the study used another organism, and not in the table's order.

Column: MED-42-1343.nxml--Type_1_Diabetes
Caption: have changes in expression and DNA methylation levels and were also linked to T1D, T**2**  List of genes with changes in DNA methylation in diabetesGene symbolAFF3CD226CTLA4CTSHHLAHLADRIGF2IL2RBIns1Ins2ITGB3BPMEG3ORMDL3PTPN2SH2B3
Genes (10): AFF3, CD226, CTLA4, CTSH, IGF2, IL2RB, ITGB3BP, ORMDL3, PTPN2, SH2B3
